Paper: PMC10095836
Source: Rummagene, which extracts columns of genes from supplementary tables. Genes are given as human symbols even where the study used another organism, and not in the table's order.

Column: Table_3.xlsx-Mac_cluster_markers-Differential_Expressed_Genes_of_various_macrophage_cell_clusters
Caption: were considered resting or anti-inflammatory ( Figure 8B ). Other DEGs are shown in **Supplementary Table S3**  Differential Expressed Genes of various macrophage, NK, and CD8+T cell clusters  Click here for additional data file
Genes (531): CDA, IL1RN, FOSL2, RUNX3, KLF6, PIM3, SUN2, GIMAP7, SYAP1, NAAA, SPATA13, PPP1R15A, GSN, PTX3, FOS, BHLHE40, TCF7L2, USP36, ADGRE1, CD44, WSB1, GNPDA1, ATP1B3, CIITA, LILRA1, SRRM2, RGS19, PPP4R2, ATP13A3, LRP1, SLU7, SMCHD1, CLEC7A, HLA-DQA1, IER5, LRRC25, JARID2, S100A8, EZR, RIOK3, PLEC, RCSD1, PPP1R10, SELENOP, RRP12, ZEB2, ACTN1, CHD1, OSM, IL3RA, STK17B, TMBIM4, STX10, SLC25A37, DOCK8, LILRB2, S100A12, NFKB1, CSF3R, LY86, C1orf54, COXFA4L3, GRK6, DNTTIP2, TREM1, PNRC2, MED13L, HAPSTR1, DUSP6, NDEL1, DUSP5, VASP, DUSP1, FPR1, BIRC3, ABI3, NEURL1, PLK3, BASP1, RARA, RNF149, RGCC, MS4A6A, SPN, DDX3Y, C9orf72, PHACTR1, CLEC10A, FCN1, THAP2, BTG1, NR4A1, MTSS1, FLOT1, MAPK7, STK40, SRSF5, NAP1L1, MS4A4A, JUNB, AGO2, HLA-F, LTA4H, GABARAPL1, DMXL2, CAPG, MYO1G, GIMAP1, FCGR3A, CD36, PDE4DIP, DIAPH1, IL1B, ELF1, CALML4, CREM, NFKB2, SLC38A2, CDKN1A, SIDT2, NPC2, DDX21, CUX1, AKAP13, HLA-DMA, PSEN1, NBPF19, TXNIP, GCH1, UBE2J1, NOTCH2, PPP1R17, AKIRIN1, DUSP2, VCAN, LGALS2, SELPLG, CXCL3, OGDH, JUND, APOBEC3A, METRNL, AGTRAP, ADGRE2, NFKBID, CDC42EP3, HLA-DMB, RNASE6, PPM1N, SUPT6H, HLA-DQB1, RXRA, PRDX1, CCDC69, PIK3CG, TCIRG1, ISG20, IRAK3, LILRB1, ALDH2, ZBTB7A, PNPLA2, ABHD5, HEXA, DNPH1, SH3BGRL, CX3CR1, ARL4C, APOE, BLVRB, GAS7, RIN3, RAB11FIP1, ATF4, TANK, SH2D3C, NLRP3, CFP, GPCPD1, LYZ, JUN, G0S2, ZNF703, SOCS3, NFAM1, CCRL2, EAF1, CYRIA, CLEC2B, C5AR1, CORO1A, AHNAK, SGK1, BTG2, TNFAIP2, HLA-DPA1, ADGRE5, PTPRE, ZC3H12A, CRIP1, SLC11A1, FLNA, ACSL1, COXFA4, IER3, SAMSN1, HGSNAT, WAC, MBP, LDLR, FTL, UTRN, PPP1CB, NEDD9, CALM3, TAOK3, VMO1, SLC7A5, ITGAM, ANKRD11, PTPN6, PRKAG2, RBBP6, LMNA, MARCO, VMP1, ZNF267, CELF2, SLC2A6, EIF3A, RABGAP1L, NBPF14, MCL1, PNPLA8, S100A9, LYST, RASGEF1B, GPBP1, HIF1A, SERPINA1, PHLDA1, ST3GAL1, SIGLEC10, FCGRT, RBKS, TOM1, CDV3, ATP1A1, THBD, TGIF1, TLE3, ICAM3, ARAP1, ITGB1, MPEG1, PLP2, OLR1, MYADM, CSNK1D, TNFAIP6, LGMN, YWHAH, FGR, P2RX1, CLEC4E, PID1, EMILIN2, CLK1, CFLAR, CD63, TES, NR4A3, CCNH, LRRFIP1, RNF144B, LILRA5, CYFIP2, MIDN, INSIG1, VPS13C, JPT1, IFITM1, ANPEP, BCL3, ITGAX, CYTH1, OAS1, SOD2, MAP2K1, C1QB, FOLR2, SPAG9, SH3BP5, FNIP1, SERPINB8, POLR2A, KCTD12, RC3H1, LDHB, FPR2, MXD1, NFKBIZ, TIMP1, NAMPT, CXCL12, UCP2, NR3C1, PTAFR, TUBB, LIPA, CCR1, BCL2A1, DAB2, THBS1, TAGAP, GNG2, MNDA, PRRC2C, GPR137B, MAP2K3, SOD1, PTGES, CERT1, POU2F2, PHF20L1, CDH23, RHOC, CD83, CYTIP, USP15, ACOT9, CRK, TRAF1, HES4, LIMS1, RSRP1, S100A6, KLF2, MALT1, CD99, CHMP1B, PECAM1, PDE4B, IRF2BP2, MAP4K4, GPR183, KPNA4, HSPB1, SULF2, FMNL1, SLC16A3, B4GALT5, HLA-DPB1, MARCKSL1, NFAT5, APOC1, TPM4, SNN, C1QA, PTPRC, ICAM2, SLC43A2, DNAJB1, ERGIC1, IFI27, PTMS, CD55, EREG, KDM6B, VAMP8, NAIP, HBP1, CDC42EP2, ANKRD44, GLIPR2, SNX18, SFPQ, FOXO3, SEMA6B, APLP2, BACH1, NFKBIA, CDKN1C, STX11, MCTP1, PPIF, CD68, LPCAT1, UBE2B, SRPRA, ICAM1, MAFB, SERPINB9, CKB, PAG1, RHOB, XBP1, CTSC, SIPA1L1, TSC22D3, BAZ1A, PFKFB3, SKIL, CD1D, LFNG, ZFP36L2, PLBD1, UNC119, GK, PAPSS2, CYP1B1, SYTL1, TNFSF10, CAPN2, TRA2A, SNX9, PRKCB, LTB, NR4A2, CD79B, B4GALT1, TUBB4B, FNIP2, EMP3, NABP1, C19orf38, TIPE2, IQGAP1, REL, SLC25A5, ITGA5, CD300E, EHD1, SELL, JMJD1C, CRYL1, PTPN1, IQSEC1, CMTM6, ZMIZ1, IL6R, TUBA1B, DYNC1H1, CXCL16, C1QC, SLC2A3, CTSL, METTL9, OSER1, YIPF3, RIPK2, AREG, CXCL2, CD52, TBC1D8, ADA, CCNL1, MAP3K8, ETV3, CPPED1, GTF2B, SLC44A2, NADK, TNFRSF1B, ZBTB43, MGAT1, ROCK1, DDX3X, CXCL8, TESC, PNP, ERN1, HBEGF, HMOX1, CCL3, CD14, NBPF26, FOSB, TLE4, NCF1, CXCR4, JOSD1, SLC40A1, IER2, CHST7, ATP2B1, TLR2, MAF, PLD3, HRH2, MYH9, SLC8A1, DHX36, TRMT6, ADSS2, MAPK1, PLXNC1, UPP1, CRTAP, ARGLU1, GADD45B, CD163, TET2, FAM110A, OXSR1, HSPA1A, RELB, WTAP, EVL, KCTD20, PHTF2, RAN, HNRNPH1, CD93, RILPL2, DDIT4, TACC1, POLR1F, HSPA1B, MYO9B, AVPI1, PLAUR, PHLDA2, TNFAIP3, AQP9, NR1H3, RASSF5, SELENOK, CTNNB1, RGS2, LAP3

Column: Table_3.xlsx-NK_cluster_markers-Differential_Expressed_Genes_of_various_NK_cell_clusters
Genes (286): SNRPG, ARPC3, S100A4, PFKFB3, NDUFA12, ANAPC11, GYG1, TMA7, CLDND1, HOPX, C12orf75, ATP5MK, CDK17, GZMH, NEDD8, TNFSF14, FOS, PYHIN1, POLR2L, OGT, NACA, CARD16, STAT4, RALGAPA1, SELPLG, BORCS5, SERF2, ATP5F1D, IRF8, IFRD1, GPCPD1, UBA52, PRR7, ARF5, PDE7A, ARL4A, TXNIP, CD96, S100A10, BCL2A1, CD44, KLRC1, ACSL3, ITGB7, KRT10, PPP1R18, RANBP2, CDK2AP2, FASLG, BTF3, AKR1C3, HSPD1, SACM1L, TTC38, IL12RB2, GOLGB1, S100A6, PSMB9, CAST, SEC61G, UBL5, DRAP1, NME2, FRYL, RAB11FIP1, SCP2, AOAH, AHNAK, ZNF331, TBCA, UQCRB, HIGD2A, CSRNP1, XCL2, RNF19A, LAX1, NDUFB2, IRAG2, OST4, AHI1, ENOSF1, DSTN, PRELID1, SEC61B, FCGR3A, TBX21, TRAPPC1, PTPN22, COX7C, HLA-DPB1, LAIR2, EEF1B2, NDUFB9, PPP1R16B, DBI, PTP4A1, CXCR6, CKS2, GK5, COX6C, RFTN1, COX8A, CHN2, UQCR10, ABRACL, BANF1, SMDT1, MICOS10, SLC25A6, OAZ1, PDE4B, GZMK, RGCC, S100A11, DYNLL1, ARLN, ARL4C, ABCB1, MZT2B, B3GNT7, RNASEK, RAB29, ATP5PF, EML4, MYOM2, PPDPF, TMBIM1, SRP14, SLFN13, B4GALT1, LZTFL1, ICAM1, RHOC, MACF1, UBE2V1, TOX2, EIF3K, MIF, CX3CR1, COXFA4, PITPNC1, LIMD2, MT2A, CD52, KLF2, ZHX2, YES1, ATP5ME, C12orf57, TOMM5, TIPARP, COMMD6, NR4A1, H2AZ1, PLEKHA2, UXT, COPS9, CRIP1, COX7B, CEMIP2, TXN, SPON2, GYPC, ADGRG3, PRR13, PFDN5, COX5B, ATP5MF, WDR83OS, COX6A1, C19orf53, BRAF, CEP78, NDUFB11, CEBPB, GPX4, TSPYL2, CD48, CMC1, XCL1, COX17, NDUFS5, TESC, NOP10, PPP1CA, SH3BGRL3, EMP3, NFAT5, RELL1, GABARAP, POMP, PLCG2, ZDHHC20, RASA3, DDX3Y, EEF1D, TOMM7, LAMTOR4, YPEL5, GNG5, PXN, GALNT11, SYNE1, NDUFB1, NDUFB4, NDUFB10, ATP5F1E, HAVCR2, GRAMD2B, SYNE2, GMFG, RIPOR2, COX4I1, SH3BGRL, NDUFB7, APRT, ATP5MC2, MRPL33, UQCR11, TMEM258, ITGA4, HMGN3, TGFBR2, PSMB3, IGF2R, CD160, GPSM3, ATP6V1F, TMSB10, C1orf21, SPTBN1, BRK1, FGFBP2, CCND3, PSMB10, STK38, UQCRH, PPP2R5C, SIPA1L1, NDUFA1, SNRPD2, EIF3F, HINT1, ARHGEF7, UQCRQ, UBE2L6, CSTB, EIF3G, SLC38A1, PLAAT4, FLNA, PRDX5, RBBP8, LGALS1, FOSB, SH2D1A, FBXO34, ATP5MG, VAMP8, ROMO1, ADGRG1, H4C3, DENND4A, MSL2, ATP8A1, SOD1, COTL1, PRF1, IGFBP7, BBLN, TTC39C, COX7A2, MCTP2, EEF1G, NDUFA3, SNRPF, PLAC8, TLE5, COX6B1, PRSS23, ELOB, FTL, GZMB, ATP5MJ, POLR2K, GNLY

Column: Table_3.xlsx-CD8T_cluster_markers-Differential_Expressed_Genes_of_various_CD8_T_cell_clusters
Genes (263): RGCC, HLA-DRB5, TUBA4A, KIFC1, SLC7A5, TIGIT, ATAD2, NINJ1, IL4I1, MARCKSL1, KPNA2, SMC4, KIF22, PKMYT1, CARHSP1, CDKN3, NCR3, CENPW, DUSP4, ZWINT, MCM3, GZMK, NUCKS1, GZMM, CENPM, MACROH2A1, MYADM, AOAH, FAM177A1, TYROBP, PRDX3, SSRP1, TMEM106C, GZMB, PDCD1, ZNF331, STMN1, ITGB1, SYTL3, BIRC5, RNASEH2A, DNAJC9, HSPD1, FANCI, GZMH, S1PR1, HLA-DPA1, TYMS, CCR6, CD38, TXNIP, CDKN2A, NEU1, HLA-DRA, FOS, CEBPD, PRNP, FEN1, ATP1B3, YPEL5, XCL1, TNFRSF9, UHRF1, COTL1, G3BP2, HLA-DPB1, NAMPT, TNFRSF1B, RORA, JMJD6, KLRC3, PIM1, CENPN, MCM7, NFE2L2, SLA2, FLT3LG, GSPT1, UBE2T, RIPOR2, FCGR3A, SNX9, HLA-DQA1, JUND, RANBP1, KLRB1, GABARAPL1, HMGN2, MKI67, FEZ1, NR4A3, SIT1, ARPC5L, CEMIP2, INSIG1, SHMT2, PPP1R15A, XCL2, CDK1, KNL1, TPX2, GIMAP1, ZFP36, RBM38, SKA2, CSRNP1, NSD2, TENT5C, HELLS, DENND2D, SATB1, SELENOK, ITGA4, CENPU, PPP1R18, LEPROTL1, CLSPN, NFKBIZ, DUSP1, DEK, HSPA1B, NFKB2, CCL4L2, USP1, CD52, TNF, PDCD4, SASH3, TUBA1B, LIG1, CDKN1A, GINS2, TNFAIP3, CD8B, CDCA7, DTYMK, RGS1, RRM1, CCDC107, TMPO, TSPYL2, CSNK1D, HIRIP3, TTC39C, CREM, UBE2S, KLF3, EZR, CD27, DHFR, CENPX, RPA3, UBE2C, GIMAP4, KLRF1, KDM6B, ANP32B, TRAF1, NFKBIA, S1PR5, PHF19, SDCBP, GNLY, CBX5, PHLDA1, FOSL2, PDCL3, SLC4A10, SPOCK2, DNMT1, HSPA1A, LGALS1, PBXIP1, AQP3, LMNA, GPR65, LTB, CITED2, PTP4A1, BCL3, GGCT, CKS1B, RELB, EZH2, TUBB, DUT, TC2N, NR4A1, RCSD1, RRM2, NR3C1, PBX4, PDE4B, SKIL, GIMAP7, CMC1, CCR7, NUDT1, ITM2A, GGH, ASF1B, FGFBP2, SERPINB9, MAD2L1, TRAF3IP3, CXCR6, SYAP1, SMC2, CENPK, MAD2L2, PCLAF, SERTAD1, TK1, REL, VPS37B, SEC14L1, LCP2, TNFRSF25, TIPARP, PFKFB3, HLA-DRB1, DDX39A, GMNN, GPR35, PRR7, LSM4, CD83, NFKB1, HMGB2, SAE1, CD55, CENPF, GPR183, DUSP5, TOP2A, NUSAP1, ZEB2, LDHA, MYBL1, CXCR4, IDH2, ACOT7, CENPH, CHD1, BCL2A1, KLRD1, IFNGR1, ZC3H12A, MCM5, TFDP1, ASPM, IL7R, CDT1, KLF6, DNAJB6, CBX3, SNRPN, BIRC3, PCNA, KLF2, CCL20, FOSB, PTTG1
